Source: Rummagene, which extracts columns of genes from supplementary tables. Genes are given as human symbols even where the study used another organism, and not in the table's order.

Genes (108): ADAMTS12, ADAMTS2, ADCY5, AGBL5, ALDH3A2, ARHGEF10L, ARID3A, ARMC6, BNIPL, CACNG6, CCDC66, CDH13, CENPW, CIAO3, CNDP2, CNOT12, COG6, COL4A1, DCTN1, DDI1, DEPDC1, DHX34, DHX9, DMXL1, DNAJC13, DOCK10, DOK3, DOP1B, EPHB3, FAM184A, FARP1, FAT4, FHIT, FNIP1, GAA, GLIS1, GLMP, GTPBP3, GTPBP4, HMGCR, IGSF1, IKZF5, ING5, JAKMIP3, KCNQ2, KIAA1958, KIF1B, KLHL12, KLHL6, LDLR, LENG8, LTBP2, LYST, MAEA, MAGEB18, MASTL, MATN2, MRPS12, MTTP, MYT1, NCBP3, NDUFA10, NIPA1, NLRX1, NPY1R, NUP155, PATL1, PCNX3, PDXDC1, PEPD, PHTF2, PIK3C2B, PLEKHG1, PLEKHG4, PRDM16, PSEN2, PTGDR2, PUSL1, RABEP2, RALGAPB, RC3H1, RETSAT, RNH1, RPRD2, RPTOR, SAMD8, SCYL2, SDK2, SH3TC2, SLC20A1, SMARCA4, SMC1B, SMYD4, SPTA1, STK36, SYT6, TAP1, TBC1D9B, TEAD2, TERT, TJP2, TMEM62, TRIP4, UBA1, URGCP, ZMYND10, ZNF236, ZNF689
Column: mmc8.xlsx-Table_S7-Unnamed_15; mmc8.xlsx-Table_S7-Unnamed_16

Genes (251): AARS2, ABCF1, ABCG5, ACAD9, ACKR3, ADAD1, ADAM15, ADAMTSL5, ADGRG6, ADGRL4, ADRA1D, AFAP1, AGRN, AKAP12, AKAP8L, AP3D1, APOBEC2, ARHGDIG, ARID5B, ARRDC1, ART1, ASB10, ATP8A1, B4GALNT3, BCL6, BCO2, BEST2, BFSP1, BRD10, C16orf54, C19orf44, C1QB, CACNA1E, CANX, CARD10, CARMIL1, CARS1, CASP8AP2, CC2D2A, CCDC18, CCDC183, CCDC81, CCDC93, CCNA1, CD19, CD22, CDC14B, CDCP1, CDH3, CDHR3, CDR2L, CEP55, CFAP65, CHAF1B, CIAO3, CIMAP2, CLIP4, CNOT12, CNTRL, COL18A1, CRYBG2, CTR9, CX3CR1, DCAF13, DCPH1, DCTN1, DDR2, DDX27, DEPDC7, DGUOK, DISP2, DISP3, DLGAP3, DNASE1, DOCK3, DPYSL5, DSC2, DUOXA1, ECD, EML1, EPG5, ERCC4, EXOSC9, FABP2, FAM13C, FAM149B1, FAM78A, FAT4, FBF1, FER1L6, FGL2, FKBP4, FMNL1, FMO3, FREM2, FRY, GABRA6, GALNS, GALNT14, GALR1, GCC2, GGA1, GLP1R, GNL1, GPAT2, GPD2, GPRC5A, GPRC5C, GRIP2, HEG1, HIPK3, HRH3, HSDL1, HSPA14, HSPG2, HTR6, HUNK, HYAL3, IBTK, IFT54, IKBKE, IL12RB2, INHBA, KCNE2, KCNH3, KDM6A, KLHL35, KRT19, KRT84, L2HGDH, LAMA1, LDLRAP1, LMBRD1, LRRC23, MAP1A, MATN2, MBNL3, MCM6, MEAK7, MELTF, MERTK, MFN2, MFSD12, MIA3, MICAL1, MMRN1, MSH4, MTHFR, MYH9, MYLIP, MYOM3, MYT1, N4BP3, NAV3, NCAPD2, NDC80, NDUFS5, NKAP, NOL11, NT5E, NUP210L, ODR4, OLFML2B, OSBPL2, PKLR, PKMYT1, PKN3, PKNOX1, PLIN5, PNLIP, POLR1G, PON2, PPARGC1A, PPOX, PRICKLE1, PRMT2, PRUNE2, PSMB5, QRICH2, RADX, RASGEF1C, RASL11A, REV1, RIMKLA, RMDN1, ROS1, SACK1A, SCCPDH, SCML2, SCN5A, SDF2L1, SEC31A, SERINC5, SETDB2, SETX, SH3TC1, SLC16A5, SLC1A1, SLC28A1, SLC35F3, SLC36A1, SLC36A2, SLC5A11, SLC5A6, SLC8A1, SLU7, SMC1B, SMC5, SMC6, SMPD1, SOAT1, SPP1, SPTB, SRSF6, STRA6, SUPT20H, SURF4, TARBP1, TBC1D8B, TBXT, TCAIM, TECPR1, TEKT5, TENT5B, TGM3, TMEM132D, TMEM201, TMEM215, TMEM59, TMEM70, TP53BP1, TREML1, TRIO, TRUB2, TTC38, TTL, TYRP1, UNC45B, VEGFD, VPS35, VSIG2, WASHC1, WDR83, ZBTB33, ZDHHC3, ZFHX3, ZNF236, ZNF365, ZNF462, ZNF830, ZSWIM9
Column: mmc8.xlsx-Table_S7-Unnamed_18

Genes (252): AARS2, ABCF1, ABCG5, ACAD9, ACKR3, ADAD1, ADAM15, ADAMTSL5, ADGRG6, ADGRL4, ADRA1D, AFAP1, AGRN, AKAP12, AKAP8L, AP3D1, APOBEC2, ARHGDIG, ARID5B, ARRDC1, ART1, ASB10, ATP8A1, B4GALNT3, BCL6, BCO2, BEST2, BFSP1, BRD10, C16orf54, C19orf44, C1QB, CACNA1E, CANX, CARD10, CARMIL1, CARS1, CASP8AP2, CC2D2A, CCDC18, CCDC183, CCDC81, CCDC93, CCNA1, CD19, CD22, CDC14B, CDCP1, CDH3, CDHR3, CDR2L, CEP55, CFAP65, CHAF1B, CIAO3, CIMAP2, CLIP4, CNOT12, CNTRL, COL18A1, CRYBG2, CTR9, CX3CR1, DCAF13, DCPH1, DCTN1, DDR2, DDX27, DEPDC7, DGUOK, DISP2, DISP3, DLGAP3, DNASE1, DOCK3, DPYSL5, DSC2, DUOXA1, ECD, EML1, EPG5, ERCC4, EXOSC9, FABP2, FAM13C, FAM149B1, FAM78A, FAT4, FBF1, FER1L6, FGL2, FKBP4, FMNL1, FMO3, FREM2, FRY, GABRA6, GALNS, GALNT14, GALR1, GCC2, GGA1, GLP1R, GNL1, GPAT2, GPD2, GPRC5A, GPRC5C, GRIP2, HEG1, HIPK3, HRH3, HSDL1, HSPA14, HSPG2, HTR6, HUNK, HYAL3, IBTK, IFT54, IKBKE, IL12RB2, INHBA, KCNE2, KCNH3, KDM6A, KLHL35, KRT19, KRT84, L2HGDH, LAMA1, LDLRAP1, LMBRD1, LRRC23, MAP1A, MATN2, MBNL3, MCM6, MEAK7, MELTF, MERTK, MFN2, MFSD12, MIA3, MICAL1, MMRN1, MSH4, MTHFR, MYH9, MYLIP, MYOM3, MYT1, N4BP3, NAV3, NCAPD2, NDC80, NDUFS5, NKAP, NOL11, NT5E, NUP210L, ODR4, OLFML2B, OSBPL2, PKLR, PKMYT1, PKN3, PKNOX1, PLIN5, PNLIP, POLR1G, PON2, PPARGC1A, PPOX, PRICKLE1, PRMT2, PRRC2B, PRUNE2, PSMB5, QRICH2, RADX, RASGEF1C, RASL11A, REV1, RIMKLA, RMDN1, ROS1, SACK1A, SCCPDH, SCML2, SCN5A, SDF2L1, SEC31A, SERINC5, SETDB2, SETX, SH3TC1, SLC16A5, SLC1A1, SLC28A1, SLC35F3, SLC36A1, SLC36A2, SLC5A11, SLC5A6, SLC8A1, SLU7, SMC1B, SMC5, SMC6, SMPD1, SOAT1, SPP1, SPTB, SRSF6, STRA6, SUPT20H, SURF4, TARBP1, TBC1D8B, TBXT, TCAIM, TECPR1, TEKT5, TENT5B, TGM3, TMEM132D, TMEM201, TMEM215, TMEM59, TMEM70, TP53BP1, TREML1, TRIO, TRUB2, TTC38, TTL, TYRP1, UNC45B, VEGFD, VPS35, VSIG2, WASHC1, WDR83, ZBTB33, ZDHHC3, ZFHX3, ZNF236, ZNF365, ZNF462, ZNF830, ZSWIM9
Column: mmc8.xlsx-Table_S7-Unnamed_19

Genes (719): AACS, AAGAB, AARS2, ABCD3, ABCD4, ABHD11, ABI2, ABTB2, ACER2, ACER3, ACKR2, ACP3, ADAM33, ADAMTS12, ADAR, ADCYAP1R1, ADD1, ADGRE5, ADGRG1, ADH4, AGRN, AGTPBP1, AHSG, AIFM2, AIPL1, AK8, AKAP13, ALDH9A1, ALG8, ALPK3, ALPL, ANGEL1, ANGPT4, ANGPTL6, ANKEF1, ANKRD11, ANKRD12, ANKRD60, ANO2, ANO6, ANTXR1, AOAH, AP4E1, APOH, AR, ARFGAP2, ARHGAP17, ARHGAP21, ARHGAP31, ARHGEF12, ARID2, ARID4B, ARV1, ARVCF, ASB1, ASB10, ASB16, ASPHD1, ASTN1, ASTN2, ATG2B, ATG4B, ATL3, ATOSA, ATP10B, ATP7A, ATP7B, ATR, B4GALNT3, BAIAP2, BCL9, BDKRB2, BICD2, BLMH, BLOC1S2, BLZF1, BMAL2, BMS1, BRD1, BSDC1, C10orf90, C11orf24, C19orf38, C22orf23, C2CD3, C5, C7, CACNA1E, CACNA1F, CAGE1, CAMSAP1, CAMTA1, CAPNS1, CARD10, CASP8AP2, CAST, CBLC, CC2D1A, CC2D2A, CCDC127, CCDC171, CCDC28B, CCDC77, CCDC78, CCN4, CCN5, CCP110, CCR5, CCR9, CD69, CDC42BPB, CDH15, CDH17, CDH20, CDH22, CDH24, CDH4, CDR2L, CDYL2, CEP120, CER1, CERK, CFAP210, CFAP53, CFAP77, CFI, CFTR, CHCHD6, CHD6, CHFR, CHGA, CHM, CHRD, CHRM5, CIAO3, CIAPIN1, CINP, CLCN1, CLK1, CLMN, CLOCK, CLRN2, CMC1, CMKLR1, CMPK2, CNGA1, CNOT4, CNTRL, COG3, COL15A1, COL16A1, COL20A1, COL22A1, COL4A6, COQ6, CORO2A, CPSF1, CROCC, CRYBG1, CSF1R, CTH, CUBN, CUL9, CUX2, CX3CR1, CXCL17, CYB561, CYB561A3, CYP1B1, CYP2R1, CYREN, D2HGDH, DCAF1, DCHS1, DCLRE1A, DCUN1D3, DDX10, DDX24, DDX56, DEAF1, DEF6, DEGS2, DELE1, DENND4A, DHX40, DHX9, DICER1, DISP1, DLEC1, DLGAP5, DMAC2L, DMP1, DNAJB9, DNAJC1, DNAJC12, DNTT, DNTTIP2, DOK1, DOK6, DOP1B, DPH2, DPYS, DPYSL4, DSC2, DSG3, DSTYK, ECM1, EEF2K, EEPD1, EFCAB7, EFNA1, EGFR, EHBP1, EHMT1, EIF2AK4, EIF2B4, ELF3, ELOVL6, EML4, ENPEP, ENTR1, EP300, EPHA1, EPHA4, EPHX2, EPHX3, EPM2A, ERMARD, ERN1, ERP44, ESF1, ESYT1, ESYT2, ESYT3, EVPL, EXO1, EXOC7, EXOC8, F2R, F8, FAM120B, FAM185A, FAM222B, FANK1, FAR2, FAT2, FBXO47, FBXO8, FCHO2, FCSK, FDXR, FER1L6, FGA, FGD6, FHL5, FKBP15, FLT3, FNDC7, FOXI1, FRAS1, FRRS1L, FRY, FSHR, FYRD1, GAB3, GANAB, GDNF, GFRA2, GLE1, GMEB2, GMPR, GNL3L, GNPAT, GOLPH3L, GP2, GPATCH1, GPR151, GPR161, GPR4, GPR50, GPRC5A, GPX5, GPX7, GRB14, GRHL2, GRID2IP, GRIP1, GRM1, GRM4, GRM8, GSN, GTF3C1, GUCY2C, GYS1, HACL2, HARS1, HASPIN, HCN1, HELB, HELZ, HEPH, HHATL, HINFP, HLA-DMA, HOXD12, HPS3, HRH3, HTT, HUWE1, IARS1, IFFO1, IKBKG, IKZF5, IL12B, IL22RA1, IMMP1L, ING5, INPP4B, INPP5D, INSR, INTS2, INTS5, IQGAP1, IQGAP3, ITGA11, ITGAE, ITIH5, ITPR2, JADE3, JAM2, JARID2, KANSL1L, KATNAL2, KCNA10, KCNJ9, KCNMB1, KGD4, KHDRBS3, KIF19, KL, KLHDC8B, KLHL29, KLHL30, KLHL31, KLK10, KLK5, KNDC1, LAMA1, LAMA3, LAMA4, LAMC3, LARS1, LDLR, LGSN, LHX9, LIN28B, LIPA, LIPG, LIPH, LLGL1, LMAN1, LPGAT1, LRCH3, LRP1, LRR1, LRRC3C, LRRC8E, LRWD1, LSG1, LUZP1, LYST, MANEA, MAP3K14, MAP4K5, MASP1, MBOAT4, MCC, MCM3AP, MCM8, MCTP2, MECR, MED13, MEGF6, MELTF, MEP1A, MERTK, MINDY1, MINDY3, MOV10L1, MPO, MREG, MRGPRF, MROH2B, MRPL1, MRTFB, MTMR12, MTO1, MXD3, MYBPC1, MYBPC2, MYH9, MYO18B, MYO1H, MYOM2, MYRF, MYT1, NADSYN1, NASP, NAV3, NBAS, NBEAL2, NCAPD2, NCAPD3, NCLN, NCOA2, NDUFA10, NDUFB5, NDUFS3, NEDD9, NEIL3, NETO1, NFAT5, NFKBIA, NGEF, NID1, NIN, NIPAL4, NLRX1, NME7, NME9, NOBOX, NOC3L, NOD1, NOTCH2, NPHP1, NRIP1, NRP1, NRP2, NSUN4, NTMT1, NUB1, NUDT5, NUP133, NUP160, OGDHL, OIP5, OLFM2, OSBPL2, OSBPL7, OTUD7B, OXLD1, P2RX7, PACSIN1, PAN3, PAPPA2, PATJ, PATL1, PAXX, PCSK1N, PDCD11, PEAR1, PEF1, PELP1, PEX26, PEX5, PGAM2, PHEX, PHF2, PHF20, PHF20L1, PHF24, PHF3, PHLPP2, PIEZO2, PIGV, PIK3CD, PIP4P1, PKNOX1, PLA2G4E, PLA2G4F, PLCB4, PLCD4, PLCXD2, PLD2, PLEKHG2, PLEKHG6, PLEKHS1, PLIN4, PLTP, PNLIP, PNMT, PNPLA6, POLDIP3, POMGNT2, POU2AF3, PPFIA4, PPL, PPP1R15A, PPP1R16A, PPP1R37, PPRC1, PPWD1, PRAG1, PREB, PREX1, PRKAG3, PRLH, PROS1, PROSER1, PRR14L, PRSS23, PSD3, PTAR1, PTBP3, PTCH2, PTCHD4, PTPN23, PTPRE, PTPRJ, PTPRK, PTX3, PUS10, QTGAL, RAB3GAP2, RABL6, RACGAP1, RB1CC1, RBFA, RBMX2, RBP3, RCBTB2, RET, RFC5, RFWD3, RGS9BP, RIMBP2, RIOK3, RIPK4, RNF17, ROBO2, ROS1, RPGRIP1L, RRP1, RSRC1, RTN3, RUSF1, SARDH, SART3, SAXO1, SCAMP3, SCN10A, SCN1A, SCNN1G, SCTR, SDK1, SDR39U1, SEC14L3, SEC16A, SEMA4D, SEMA6A, SEMA6D, SEMA7A, SERAC1, SETD1B, SEZ6L2, SGIP1, SGSH, SH3BP4, SHARPIN, SIGLEC1, SIPA1L2, SLC13A4, SLC15A1, SLC15A4, SLC16A3, SLC16A9, SLC1A1, SLC23A3, SLC25A16, SLC25A24, SLC27A2, SLC28A1, SLC34A1, SLC35B3, SLC37A3, SLC39A8, SLC3A1, SLC45A1, SLC4A11, SLC5A8, SLC60A1, SLC9A6, SLMAP, SMAD1, SMPD1, SNAPC2, SNX21, SNX8, SPICE1, SPOCD1, SPTBN1, SPTLC3, SPTY2D1, SRP68, SSC4D, ST3GAL1, STARD8, STING1, STXBP4, SUCO, SUN2, SWT1, SYNE3, SYT16, TAC1, TAF1C, TAF5L, TAMM41, TAPBP, TAPBPL, TARBP1, TAT, TBC1D15, TBC1D17, TBC1D20, TBCB, TERB2, TEX14, TFF2, THEMIS2, THY1, TIMELESS, TIPRL, TMC4, TMEM120B, TMEM131, TMEM79, TMX1, TNFAIP6, TNFRSF19, TOMM34, TOP3B, TOPBP1, TOPORS, TOX2, TPCN2, TPD52L2, TPR, TRAFD1, TRANK1, TRAPPC12, TRHR, TRIM29, TRIO, TRPM7, TSC22D1, TSC22D2, TSLIG3C, TSPAN6, TTC8, TTF2, TUBGCP5, TUBGCP6, TXNDC9, UBAP2, UBN2, UBXN2A, UHMK1, UNC5C, UNC5CL, USP50, USP6NL, UTP20, UVSSA, VAV3, VIPR2, VRK3, VSTM2A, VTCN1, VTN, VWA7, WAS, WDR11, WDR3, WDR43, WDR7, WDR81, WDSUB1, WFIKKN1, XCR1, XDH, XPNPEP1, XRCC1, XRCC2, XRN1, XYLT2, YIF1A, YTHDC1, ZBTB4, ZBTB6, ZC3H11D, ZC3H13, ZC3H3, ZCCHC2, ZFAND2A, ZMYM5, ZNF142, ZNF182, ZNF23, ZNF236, ZNF335, ZNF512B, ZNF526, ZNF541, ZNF655, ZNF667, ZNF692, ZNF699, ZZZ3
Column: mmc8.xlsx-Table_S7-Unnamed_21

Genes (720): AACS, AAGAB, AARS2, ABCD3, ABCD4, ABHD11, ABI2, ABTB2, ACER2, ACER3, ACKR2, ACP3, ACTL10, ADAM33, ADAMTS12, ADAR, ADCYAP1R1, ADD1, ADGRE5, ADGRG1, ADH4, AGRN, AGTPBP1, AHSG, AIFM2, AIPL1, AK8, AKAP13, ALDH9A1, ALG8, ALPK3, ALPL, ANGEL1, ANGPT4, ANGPTL6, ANKEF1, ANKRD11, ANKRD12, ANKRD60, ANO2, ANO6, ANTXR1, AOAH, AP4E1, APOH, AR, ARFGAP2, ARHGAP17, ARHGAP21, ARHGAP31, ARHGEF12, ARID2, ARID4B, ARV1, ARVCF, ASB1, ASB10, ASB16, ASPHD1, ASTN1, ASTN2, ATG2B, ATG4B, ATL3, ATOSA, ATP10B, ATP7A, ATP7B, ATR, B4GALNT3, BAIAP2, BCL9, BDKRB2, BICD2, BLMH, BLOC1S2, BLZF1, BMAL2, BMS1, BRD1, BSDC1, C10orf90, C11orf24, C19orf38, C22orf23, C2CD3, C5, C7, CACNA1E, CACNA1F, CAGE1, CAMSAP1, CAMTA1, CAPNS1, CARD10, CASP8AP2, CAST, CBLC, CC2D1A, CC2D2A, CCDC127, CCDC171, CCDC28B, CCDC77, CCDC78, CCN4, CCN5, CCP110, CCR5, CCR9, CD69, CDC42BPB, CDH15, CDH17, CDH20, CDH22, CDH24, CDH4, CDR2L, CDYL2, CEP120, CER1, CERK, CFAP210, CFAP53, CFAP77, CFI, CFTR, CHCHD6, CHD6, CHFR, CHGA, CHM, CHRD, CHRM5, CIAO3, CIAPIN1, CINP, CLCN1, CLK1, CLMN, CLOCK, CLRN2, CMC1, CMKLR1, CMPK2, CNGA1, CNOT4, CNTRL, COG3, COL15A1, COL16A1, COL20A1, COL22A1, COL4A6, COQ6, CORO2A, CPSF1, CROCC, CRYBG1, CSF1R, CTH, CUBN, CUL9, CUX2, CX3CR1, CXCL17, CYB561, CYB561A3, CYP1B1, CYP2R1, CYREN, D2HGDH, DCAF1, DCHS1, DCLRE1A, DCUN1D3, DDX10, DDX24, DDX56, DEAF1, DEF6, DEGS2, DELE1, DENND4A, DHX40, DHX9, DICER1, DISP1, DLEC1, DLGAP5, DMAC2L, DMP1, DNAJB9, DNAJC1, DNAJC12, DNTT, DNTTIP2, DOK1, DOK6, DOP1B, DPH2, DPYS, DPYSL4, DSC2, DSG3, DSTYK, ECM1, EEF2K, EEPD1, EFCAB7, EFNA1, EGFR, EHBP1, EHMT1, EIF2AK4, EIF2B4, ELF3, ELOVL6, EML4, ENPEP, ENTR1, EP300, EPHA1, EPHA4, EPHX2, EPHX3, EPM2A, ERMARD, ERN1, ERP44, ESF1, ESYT1, ESYT2, ESYT3, EVPL, EXO1, EXOC7, EXOC8, F2R, F8, FAM120B, FAM185A, FAM222B, FANK1, FAR2, FAT2, FBXO47, FBXO8, FCHO2, FCSK, FDXR, FER1L6, FGA, FGD6, FHL5, FKBP15, FLT3, FNDC7, FOXI1, FRAS1, FRRS1L, FRY, FSHR, FYRD1, GAB3, GANAB, GDNF, GFRA2, GLE1, GMEB2, GMPR, GNL3L, GNPAT, GOLPH3L, GP2, GPATCH1, GPR151, GPR161, GPR4, GPR50, GPRC5A, GPX5, GPX7, GRB14, GRHL2, GRID2IP, GRIP1, GRM1, GRM4, GRM8, GSN, GTF3C1, GUCY2C, GYS1, HACL2, HARS1, HASPIN, HCN1, HELB, HELZ, HEPH, HHATL, HINFP, HLA-DMA, HOXD12, HPS3, HRH3, HTT, HUWE1, IARS1, IFFO1, IKBKG, IKZF5, IL12B, IL22RA1, IMMP1L, ING5, INPP4B, INPP5D, INSR, INTS2, INTS5, IQGAP1, IQGAP3, ITGA11, ITGAE, ITIH5, ITPR2, JADE3, JAM2, JARID2, KANSL1L, KATNAL2, KCNA10, KCNJ9, KCNMB1, KGD4, KHDRBS3, KIF19, KL, KLHDC8B, KLHL29, KLHL30, KLHL31, KLK10, KLK5, KNDC1, LAMA1, LAMA3, LAMA4, LAMC3, LARS1, LDLR, LGSN, LHX9, LIN28B, LIPA, LIPG, LIPH, LLGL1, LMAN1, LPGAT1, LRCH3, LRP1, LRR1, LRRC3C, LRRC8E, LRWD1, LSG1, LUZP1, LYST, MANEA, MAP3K14, MAP4K5, MASP1, MBOAT4, MCC, MCM3AP, MCM8, MCTP2, MECR, MED13, MEGF6, MELTF, MEP1A, MERTK, MINDY1, MINDY3, MOV10L1, MPO, MREG, MRGPRF, MROH2B, MRPL1, MRTFB, MTMR12, MTO1, MXD3, MYBPC1, MYBPC2, MYH9, MYO18B, MYO1H, MYOM2, MYRF, MYT1, NADSYN1, NASP, NAV3, NBAS, NBEAL2, NCAPD2, NCAPD3, NCLN, NCOA2, NDUFA10, NDUFB5, NDUFS3, NEDD9, NEIL3, NETO1, NFAT5, NFKBIA, NGEF, NID1, NIN, NIPAL4, NLRX1, NME7, NME9, NOBOX, NOC3L, NOD1, NOTCH2, NPHP1, NRIP1, NRP1, NRP2, NSUN4, NTMT1, NUB1, NUDT5, NUP133, NUP160, OGDHL, OIP5, OLFM2, OSBPL2, OSBPL7, OTUD7B, OXLD1, P2RX7, PACSIN1, PAN3, PAPPA2, PATJ, PATL1, PAXX, PCSK1N, PDCD11, PEAR1, PEF1, PELP1, PEX26, PEX5, PGAM2, PHEX, PHF2, PHF20, PHF20L1, PHF24, PHF3, PHLPP2, PIEZO2, PIGV, PIK3CD, PIP4P1, PKNOX1, PLA2G4E, PLA2G4F, PLCB4, PLCD4, PLCXD2, PLD2, PLEKHG2, PLEKHG6, PLEKHS1, PLIN4, PLTP, PNLIP, PNMT, PNPLA6, POLDIP3, POMGNT2, POU2AF3, PPFIA4, PPL, PPP1R15A, PPP1R16A, PPP1R37, PPRC1, PPWD1, PRAG1, PREB, PREX1, PRKAG3, PRLH, PROS1, PROSER1, PRR14L, PRSS23, PSD3, PTAR1, PTBP3, PTCH2, PTCHD4, PTPN23, PTPRE, PTPRJ, PTPRK, PTX3, PUS10, QTGAL, RAB3GAP2, RABL6, RACGAP1, RB1CC1, RBFA, RBMX2, RBP3, RCBTB2, RET, RFC5, RFWD3, RGS9BP, RIMBP2, RIOK3, RIPK4, RNF17, ROBO2, ROS1, RPGRIP1L, RRP1, RSRC1, RTN3, RUSF1, SARDH, SART3, SAXO1, SCAMP3, SCN10A, SCN1A, SCNN1G, SCTR, SDK1, SDR39U1, SEC14L3, SEC16A, SEMA4D, SEMA6A, SEMA6D, SEMA7A, SERAC1, SETD1B, SEZ6L2, SGIP1, SGSH, SH3BP4, SHARPIN, SIGLEC1, SIPA1L2, SLC13A4, SLC15A1, SLC15A4, SLC16A3, SLC16A9, SLC1A1, SLC23A3, SLC25A16, SLC25A24, SLC27A2, SLC28A1, SLC34A1, SLC35B3, SLC37A3, SLC39A8, SLC3A1, SLC45A1, SLC4A11, SLC5A8, SLC60A1, SLC9A6, SLMAP, SMAD1, SMPD1, SNAPC2, SNX21, SNX8, SPICE1, SPOCD1, SPTBN1, SPTLC3, SPTY2D1, SRP68, SSC4D, ST3GAL1, STARD8, STING1, STXBP4, SUCO, SUN2, SWT1, SYNE3, SYT16, TAC1, TAF1C, TAF5L, TAMM41, TAPBP, TAPBPL, TARBP1, TAT, TBC1D15, TBC1D17, TBC1D20, TBCB, TERB2, TEX14, TFF2, THEMIS2, THY1, TIMELESS, TIPRL, TMC4, TMEM120B, TMEM131, TMEM79, TMX1, TNFAIP6, TNFRSF19, TOMM34, TOP3B, TOPBP1, TOPORS, TOX2, TPCN2, TPD52L2, TPR, TRAFD1, TRANK1, TRAPPC12, TRHR, TRIM29, TRIO, TRPM7, TSC22D1, TSC22D2, TSLIG3C, TSPAN6, TTC8, TTF2, TUBGCP5, TUBGCP6, TXNDC9, UBAP2, UBN2, UBXN2A, UHMK1, UNC5C, UNC5CL, USP50, USP6NL, UTP20, UVSSA, VAV3, VIPR2, VRK3, VSTM2A, VTCN1, VTN, VWA7, WAS, WDR11, WDR3, WDR43, WDR7, WDR81, WDSUB1, WFIKKN1, XCR1, XDH, XPNPEP1, XRCC1, XRCC2, XRN1, XYLT2, YIF1A, YTHDC1, ZBTB4, ZBTB6, ZC3H11D, ZC3H13, ZC3H3, ZCCHC2, ZFAND2A, ZMYM5, ZNF142, ZNF182, ZNF23, ZNF236, ZNF335, ZNF512B, ZNF526, ZNF541, ZNF655, ZNF667, ZNF692, ZNF699, ZZZ3
Column: mmc8.xlsx-Table_S7-Unnamed_22

Genes (408): ABCA1, ABCA12, ABCB8, ABCG5, ACAA2, ACTN2, ADAM28, ADAM33, ADCY10, ADGRE1, ADGRG6, ADNP2, ADSS2, AGXT2, AHI1, AKAP10, AKAP6, ALDH3A1, ALDH3A2, ANGPTL1, ANO5, AOAH, AP3D1, APEX2, AQP8, ARHGEF26, ARMC3, ARMH1, ASB14, ASZ1, ATE1, ATOSA, ATP10B, ATP11C, AXIN1, BPIFA3, BPIFC, BPNT2, BRD1, BSN, CACNA1G, CACNA2D2, CANX, CARHSP1, CARNS1, CASP8AP2, CBR3, CC2D2A, CCDC110, CCDC66, CCDC88C, CCDC92, CCDC97, CCNT2, CCT8, CD44, CD6, CDH1, CDH12, CDH4, CDKL2, CERS3, CFAP69, CIB2, CKAP2L, CLASP2, CLGN, CLPTM1, CLXN, CNDP2, COL15A1, COL1A2, COL22A1, COL3A1, COL7A1, CPA1, CPT2, CRACR2A, CRISP2, CSF1R, CSGALNACT2, CSMD2, CSRNP3, CTC1, CTDP1, CYP1A1, CYP7B1, DACT2, DAGLB, DCHS1, DDX1, DDX17, DEPDC1B, DGKE, DHX9, DNAH8, DOP1A, DRC4, DRC5, DSC3, DSEL, DUSP9, ECM1, EFHB, EHMT1, EIF3A, EIF4G1, EIF4H, ELK1, EMILIN3, EML4, ENPP4, ENTREP1, EPAS1, EPB41L2, EPG5, ERBB3, ETS2, EVPL, F10, FAM135A, FAM13A, FAM81A, FASTKD4, FAT4, FBP1, FLAD1, FNBP4, FNDC3B, FRMD4B, FRMD8, GABRR2, GALC, GALNT11, GANAB, GEMIN5, GLI3, GLMP, GOLGA1, GOLGA3, GP6, GPAT2, GPR37, GRIN2B, GRM5, GTF3C1, HAO1, HDAC4, HK3, HMGXB3, HOOK1, HSP90AA1, HTT, IARS2, IFT172, IGF2R, IL17RA, ILDR1, INCENP, INPP5F, INTS6, JMJD1C, JPH3, KANSL1L, KARS1, KATNIP, KBTBD12, KCNH7, KDM8, KIF13B, KLHL18, KLHL40, KLK6, KMT2C, KMT5B, KRT4, LAMA2, LAMC2, LAS1L, LGSN, LINGO4, LIPA, LIPT1, LMNB1, LMO7, LOXL2, LPO, LRAT, LRIT1, LRRC18, LRRK1, LRSAM1, LRWD1, LTN1, LYST, MAP3K14, MAPKBP1, MBD1, MBTPS1, MCM3AP, MCMDC2, MDFIC, MED13, MEGF6, MFHAS1, MIB2, MICU1, MOV10, MPL, MROH2B, MRPS15, MRPS31, MTERF2, MXD1, MYBPC2, MYL1, MYO10, MYO9A, MYOM3, N4BP3, NAF1, NBEAL1, NCAPD2, NCF2, NISCH, NME3, NNT, NOD2, NOL10, NOL9, NPFFR2, NUAK2, NUDT14, NUP205, NUP210L, NUP43, OGDHL, OSMR, P4HA3, PADI4, PAF1, PANK4, PAPPA2, PAXBP1, PDCL, PDE1C, PHKG2, PHLDB2, PHYHD1, PI4KB, PIBF1, PIGG, PIGR, PIK3IP1, PIK3R5, PKHD1, PKN3, PLCE1, PLEKHA7, PLOD1, PLOD3, POGLUT3, POLA2, POLD1, POLR1A, POLR1E, PPFIA4, PPIL6, PPP1R27, PRCC, PRDM14, PRSS27, PRSS38, PTGR1, PTH1R, PTPRJ, RAB11FIP5, RAB9A, RAD17, RANGAP1, RASGRP1, RBFA, RBM44, RERGL, RGS13, RIC8A, RIF1, RINL, RIPOR3, RNF146, RNF2, RNF20, ROCK2, RPGR, RPN2, RPRD2, RRBP1, RRP15, RTN4IP1, RUBCN, RXFP2, SALL3, SART1, SAXO4, SBF1, SBF2, SCAF11, SCAMP2, SDK2, SEC16A, SELE, SERINC3, SETD2, SETD6, SFSWAP, SFTPD, SGPP2, SH2D3C, SH3TC1, SIK2, SIK3, SKA2, SKIC3, SLC11A2, SLC16A7, SLC24A2, SLC27A4, SLC28A1, SLC35E1, SLC38A11, SLC38A2, SLC7A1, SLIT3, SMARCAL1, SMC1B, SMYD1, SNX19, SPDYA, SRL, STAG3, STIL, STPG1, STRAP, STXBP4, SUN3, SYDE2, SYNGR4, SYTL5, TANC1, TANGO2, TARBP2, TBX10, TC2N, TDRD9, TEDC1, TENT5C, TGFBRAP1, TIPE1, TJP3, TLR6, TMEM131, TMEM150A, TNFAIP2, TOP2B, TOPAZ1, TP53BP1, TRAFD1, TRAK2, TRIM29, TRIM45, TRMT10B, TRPM8, TSSK6, TTC21B, TTC27, TTI2, TTYH2, TYK2, TYR, UBXN4, UFSP2, UGGT1, UGGT2, UNC13D, USP1, USP43, VARS2, VGF, VMP1, VPS50, VWA5B2, WIPI1, WNK1, WNK3, YDJC, ZC2HC1C, ZDHHC3, ZFPL1, ZFYVE26, ZNF236, ZNF275, ZNF451, ZNF462, ZNF629, ZNF639, ZNF750, ZNF804B, ZPLD1
Column: mmc8.xlsx-Table_S7-Unnamed_24; mmc8.xlsx-Table_S7-Unnamed_25

Genes (245): A4GNT, AASS, ABCB8, ABHD11, ABLIM3, ACO1, ADAMTSL2, AGPAT4, AHI1, AIF1, AIFM3, AKAP13, AMACR, ANKRD33B, AP2A2, AP4E1, APOB, APTX, AREG, ARFGEF3, ARHGAP17, ARHGAP28, ARHGAP44, ARHGEF16, ARID5A, ATP7B, BDKRB2, BLTP3A, BSN, C10orf71, C1QL4, C4BPA, CA5A, CACNA1E, CAPNS1, CCDC172, CCDC59, CD180, CD2AP, CENPC, CEP131, CFI, CIT, CLCN1, CMA1, CNKSR1, CNTRL, COL15A1, COL18A1, CPQ, CPT1B, CROCC, CSE1L, CSGALNACT1, CSMD2, CTDP1, CUL7, CUX2, DDRGK1, DDX10, DERA, DHX38, DLD, DLGAP5, DOK6, DRC5, DRC9, DTHD1, ECEL1, ECI1, EFNA1, EHD1, ELP5, ENPP4, EP300, EPB41, ERBB3, ERBB4, ERP27, ESCO1, F2RL1, FAM13B, FAM20C, FAM3B, FECH, FHIP2A, FHOD1, FNDC7, FOXM1, FRMPD1, FSCN2, GAPDHS, GARNL3, GCC2, GEMIN4, GIGYF2, GRIN2C, GRIP2, GRM4, GRM8, GZMK, HCST, HDHD3, HEATR5A, HERC4, HIF1A, HSD17B8, HSF4, HTT, IFT54, IFT74, IL12A, IL23R, IRF9, IVD, KANK3, LAMA2, LARS2, LGALS3BP, LGSN, LONP1, LRP8, LYPD4, LYPD6B, MAL2, MECR, MNT, MTMR7, MVD, MYBBP1A, MYL4, MYO5C, NAT10, NDUFAF4, NEK1, NEXMIF, NLRC5, NMT2, NMUR1, NOL10, NOTCH2, NPFFR2, NR4A1, NUAK1, NUBP1, NUP210, OGDHL, P2RX7, PAPLN, PARD3B, PARP9, PDCD11, PDE6A, PDK2, PEX1, PHF3, PKHD1L1, PLA2G6, PLCG2, PLCH1, PLEKHH1, PLIN4, POLE, POMC, PPDPF, PPP1R14A, PRF1, PRMT7, PRMT9, PROS1, PRRC2C, PTPRK, QTRT2, RAVER2, RBBP8, RCN3, RDH11, RFTN1, RIC1, RICTOR, RNF17, RYR1, SCAF11, SCN10A, SEPSECS, SERPINA6, SETX, SH3D19, SHROOM4, SLC15A4, SLC22A3, SLC24A2, SLC28A1, SLC2A1, SLC2A10, SLC2A6, SLC38A12, SLC66A2, SLC6A19, SLK, SMIM20, SMPDL3A, SMYD5, SOAT2, SPAG5, SPDEF, SPTA1, SPTB, ST14, SYCN, TECPR1, TECR, TFF2, TFRC, TGM3, TMEM184B, TMEM51, TMPRSS11D, TMTC4, TOGARAM1, TRANK1, TRAPPC12, TSC2, TSC22D1, TSHZ2, TTC8, TTLL12, TTLL7, UQCRQ, UTP3, VIT, VPS13C, VPS9D1, VWF, XKR7, XRN1, YEATS2, ZBTB40, ZDHHC4, ZNF236, ZNF48, ZNF791, ZNFX1, ZP2, ZUP1
Column: mmc8.xlsx-Table_S7-Unnamed_27; mmc8.xlsx-Table_S7-Unnamed_28

Genes (504): AACS, ABCA1, ABCA5, ACE2, ACO2, ACP1, ACP6, ACSL5, ADAD1, ADAM33, ADAMTS14, ADCY4, ADD1, ADGRD1, ADGRF1, ADGRF5, AFMID, AFTPH, AGER, AGR2, AKAP1, AKAP8L, ALDOB, ALPK3, ANKRD13B, ANKRD6, ANO5, ANXA7, AP1G2, AQP8, ARHGAP20, ARHGAP21, ARHGAP32, ARHGDIB, ARHGEF37, ARMC8, ASAP1, ASB11, ASB4, ATE1, ATG16L1, ATP11C, ATP13A4, ATXN2, AURKB, AXL, B4GALT7, BACE2, BACH1, BAG6, BAHD1, BBS10, BCL2L15, BCOR, BICC1, BIRC2, BMAL1, BRDT, BRF2, C10orf90, C7, C9, CAMKMT, CAMTA1, CAMTA2, CAPRIN1, CASP8AP2, CAVIN2, CC2D2A, CCDC158, CCDC171, CCDC88C, CCDC89, CD44, CDCP1, CDH15, CDH4, CDON, CEP164, CEP250, CERS3, CFI, CH25H, CHST15, CIB2, CIZ1, CLCC1, CLCN1, CLEC4E, CLIP2, CLPB, CLTRN, CNDP1, CNOT12, CNTNAP4, COL12A1, COL15A1, COL22A1, COL27A1, COL6A6, COLGALT1, COQ8A, CORO1A, COX4I2, CPN2, CPPED1, CPTP, CRACR2B, CREB3L4, CRIM1, CRTAM, CSMD2, CSRP3, CTSS, CUL9, CUX2, CWC25, CYP20A1, DAAM2, DAPK1, DCLRE1A, DDAH1, DDX1, DDX18, DDX47, DENND4A, DEPDC7, DGKE, DNAJA3, DNAJC21, DOP1A, DPH7, DRC9, DSC3, DSG3, DSP, ECPAS, EEIG2, EFCAB5, EFCAB6, EGFLAM, EHBP1, EHBP1L1, EIF4G3, ENGASE, EPB42, EPSTI1, ERMARD, ERN2, ESCO1, ETS2, EVC, EVPL, F2RL1, FAABTP, FAAP100, FADS1, FAF2, FAM163A, FANCM, FBH1, FBXO24, FCHO1, FIRRM, FITM1, FLVCR2, FNDC8, FOXRED2, FRAS1, FREM2, FRRS1L, FSD1L, FTSJ3, FURIN, FUS, FYCO1, GAB1, GARRE1, GATAD2A, GDAP2, GMPS, GNL1, GNRHR, GPAT2, GPKOW, GPR55, GPRC5C, GRIP2, GRK3, GRK6, GSTO2, HABP2, HADHA, HAO2, HECW1, HFM1, HGFAC, HKDC1, HOGA1, HORMAD1, HSPA12A, HSPG2, IBA57, IBTK, ICA1, ICE1, IFT74, IGSF11, IKZF1, IL12RB1, IL23R, IQGAP2, ISG20L2, ITFG1, IWS1, JAK2, JAM3, KBTBD12, KCNA1, KCNH3, KCNJ11, KCNK6, KCTD19, KHK, KIAA0319L, KIF20B, KIF23, KLF11, KNDC1, KSR1, LAMA3, LAMB1, LAMP1, LAP3, LBR, LCMT2, LIG1, LIPC, LMBRD2, LNPEP, LPCAT3, LRP11, LRRC45, LRRC8E, LRRCC1, LYST, M1AP, MAMDC4, MANEA, MAP3K5, MAP6, MAP7D2, MASP1, MAST4, MBNL3, MC4R, MCM2, MDGA1, ME2, MEI1, MEP1A, MFSD11, MFSD2A, MIMS2, MMRN1, MOG, MORC3, MPHOSPH9, MPIG6B, MPP7, MPZL1, MPZL2, MRGPRF, MROH2B, MRPS9, MSH4, MTG2, MTRES1, MYL1, MYLK, MYOM1, MYT1, NAALADL1, NECTIN2, NELL1, NFIL3, NFXL1, NGLY1, NID2, NMNAT3, NMS, NOS2, NR4A1, NRAP, NRDE2, NRROS, NTSR1, NUP205, NUP210L, NUSAP1, NYAP2, OGDHL, OSBPL11, OXCT1, OXSR1, PACC1, PACS1, PAPPA, PARP12, PAXBP1, PCED1A, PCGF1, PDE1A, PDE4A, PELP1, PFAS, PGAP6, PHF3, PIAS4, PICALM, PKHD1, PKHD1L1, PKLR, PLA2G4E, PLCH1, PLEKHB1, PLEKHH1, PLIN4, PLIN5, PLOD2, PMPCA, PNPLA6, PPEF1, PPL, PPP6R1, PRDM10, PRKG2, PRPSAP2, PRRC2C, PRSS23, PTCD3, PTDSS1, PTK7, PTPN23, PTPN4, PTPRZ1, RADX, RAI14, RANBP3L, RAPGEF1, RAPGEF4, RAPH1, RASSF7, RBM15, RBM33, RBM47, RBPJL, RELN, RERE, REV3L, RFWD3, RGS9, RNF139, RPGR, RPP40, RSRC1, RUNX3, SAMTOR, SCG3, SCML4, SCN4A, SDCBP2, SDK1, SDR42E1, SEC16A, SEMA3E, SERBP1, SERPINB10, SERPINB5, SFR1, SFTPD, SH2D3C, SI, SIPA1L1, SKAP2, SLC11A1, SLC13A2, SLC22A14, SLC25A12, SLC27A2, SLC27A6, SLC28A1, SLC2A10, SLC38A12, SLC38A7, SLC39A4, SLC39A6, SLC39A9, SLC3A1, SLC44A2, SLC4A4, SLC6A14, SLC6A6, SLC9A9, SLU7, SMARCC1, SMIM20, SMOC1, SORL1, SORT1, SPACA3, SPAG17, SPATS1, SPRY1, SQSTM1, SRD5A3, SRPRA, ST14, ST6GAL2, STAB2, STAC, STAC3, STRAP, SUGP2, SURF1, SUV39H1, SYNE3, TANC2, TBL3, TBXT, TCAIM, TCHP, TDRD1, TDRD6, TECPR2, TEFM, TELO2, TFCP2L1, TFR2, TGFB1, TGM2, THBS2, THEM5, TLR6, TMBIM1, TMCO2, TMEM131, TMEM184B, TMEM255B, TMEM38B, TMEM45B, TNFSF13B, TOB2, TOM1, TOP2B, TOPBP1, TPCN2, TPX2, TRAPPC9, TRIM29, TRPC5, TSC1, TSHZ2, TSLIG1, TTBK1, TTC21B, TTC27, TTC38, TUBGCP6, UBAC1, UBASH3A, UBE3A, UBXN2B, UGGT1, ULK2, UNC45B, UPK3B, USP30, USP44, USP50, UTP25, VEGFC, VIPR1, VRK3, VSIG1, VWA5B2, WDFY4, WDR3, WDR35, WWC1, XKR7, ZBTB18, ZFAND4, ZFC3H1, ZNF202, ZNF397, ZNF512B, ZNF541, ZNF593, ZNF606, ZNF608, ZNF622, ZNF791, ZPBP
Column: mmc8.xlsx-Table_S7-Unnamed_30

Genes (505): AACS, ABCA1, ABCA5, ACE2, ACO2, ACP1, ACP6, ACSL5, ADAD1, ADAM33, ADAMTS14, ADCY4, ADD1, ADGRD1, ADGRF1, ADGRF5, AFMID, AFTPH, AGER, AGR2, AKAP1, AKAP8L, ALDOB, ALPK3, ANKRD13B, ANKRD6, ANO5, ANXA7, AP1G2, AQP8, ARHGAP20, ARHGAP21, ARHGAP32, ARHGDIB, ARHGEF37, ARMC8, ASAP1, ASB11, ASB4, ATE1, ATG16L1, ATP11C, ATP13A4, ATXN2, AURKB, AXL, B4GALT7, BACE2, BACH1, BAG6, BAHD1, BBS10, BCL2L15, BCOR, BICC1, BIRC2, BMAL1, BRDT, BRF2, C10orf90, C7, C9, CAMKMT, CAMTA1, CAMTA2, CAPRIN1, CASP8AP2, CAVIN2, CC2D2A, CCDC158, CCDC171, CCDC88C, CCDC89, CD44, CDCP1, CDH15, CDH4, CDON, CEP164, CEP250, CERS3, CFI, CH25H, CHST15, CIB2, CIZ1, CLCC1, CLCN1, CLEC4E, CLIP2, CLPB, CLTRN, CNDP1, CNOT12, CNTNAP4, COL12A1, COL15A1, COL22A1, COL27A1, COL6A6, COLGALT1, COQ8A, CORO1A, COX4I2, CPN2, CPPED1, CPTP, CRACR2B, CREB3L4, CRIM1, CRTAM, CSMD2, CSRP3, CTSS, CUL9, CUX2, CWC25, CYP20A1, DAAM2, DAPK1, DCLRE1A, DDAH1, DDX1, DDX18, DDX47, DENND4A, DEPDC7, DGKE, DNAJA3, DNAJC21, DOP1A, DPH7, DRC9, DSC3, DSG3, DSP, ECPAS, EEIG2, EFCAB5, EFCAB6, EGFLAM, EHBP1, EHBP1L1, EIF4G3, ENGASE, EPB42, EPSTI1, ERMARD, ERN2, ESCO1, ETS2, EVC, EVPL, F2RL1, FAABTP, FAAP100, FADS1, FAF2, FAM163A, FANCM, FBH1, FBXO24, FCHO1, FIRRM, FITM1, FLVCR2, FNDC8, FOXRED2, FRAS1, FREM2, FRRS1L, FSD1L, FTSJ3, FURIN, FUS, FYCO1, GAB1, GARRE1, GATAD2A, GDAP2, GMPS, GNL1, GNRHR, GPAT2, GPKOW, GPR55, GPRC5C, GRIP2, GRK3, GRK6, GSTO2, HABP2, HADHA, HAO2, HECW1, HFM1, HGFAC, HKDC1, HOGA1, HORMAD1, HSPA12A, HSPG2, IBA57, IBTK, ICA1, ICE1, IFT74, IGSF11, IKZF1, IL12RB1, IL23R, IQGAP2, ISG20L2, ITFG1, IWS1, JAK2, JAM3, KBTBD12, KCNA1, KCNH3, KCNJ11, KCNK6, KCTD19, KHK, KIAA0319L, KIF20B, KIF23, KLF11, KNDC1, KSR1, LAMA3, LAMB1, LAMP1, LAP3, LBR, LCMT2, LIG1, LIPC, LMBRD2, LNPEP, LPCAT3, LRP11, LRRC45, LRRC8E, LRRCC1, LYST, M1AP, MAMDC4, MANEA, MAP3K5, MAP6, MAP7D2, MASP1, MAST4, MBNL3, MC4R, MCM2, MDGA1, ME2, MEI1, MEP1A, MFSD11, MFSD2A, MIMS2, MMRN1, MOG, MORC3, MPHOSPH9, MPIG6B, MPP7, MPZL1, MPZL2, MRGPRF, MROH2B, MRPS9, MSH4, MTG2, MTRES1, MYL1, MYLK, MYOM1, MYT1, NAALADL1, NECTIN2, NELL1, NFIL3, NFXL1, NGLY1, NID2, NMNAT3, NMS, NOS2, NR4A1, NRAP, NRDE2, NRROS, NTSR1, NUP205, NUP210L, NUSAP1, NYAP2, OGDHL, OSBPL11, OXCT1, OXSR1, PACC1, PACS1, PAPPA, PARP12, PAXBP1, PCED1A, PCGF1, PDE1A, PDE4A, PELP1, PFAS, PGAP6, PHF3, PIAS4, PICALM, PKHD1, PKHD1L1, PKLR, PLA2G4E, PLCH1, PLEKHB1, PLEKHH1, PLIN4, PLIN5, PLOD2, PMPCA, PNPLA6, PPEF1, PPL, PPP6R1, PRDM10, PRKG2, PRPSAP2, PRRC2B, PRRC2C, PRSS23, PTCD3, PTDSS1, PTK7, PTPN23, PTPN4, PTPRZ1, RADX, RAI14, RANBP3L, RAPGEF1, RAPGEF4, RAPH1, RASSF7, RBM15, RBM33, RBM47, RBPJL, RELN, RERE, REV3L, RFWD3, RGS9, RNF139, RPGR, RPP40, RSRC1, RUNX3, SAMTOR, SCG3, SCML4, SCN4A, SDCBP2, SDK1, SDR42E1, SEC16A, SEMA3E, SERBP1, SERPINB10, SERPINB5, SFR1, SFTPD, SH2D3C, SI, SIPA1L1, SKAP2, SLC11A1, SLC13A2, SLC22A14, SLC25A12, SLC27A2, SLC27A6, SLC28A1, SLC2A10, SLC38A12, SLC38A7, SLC39A4, SLC39A6, SLC39A9, SLC3A1, SLC44A2, SLC4A4, SLC6A14, SLC6A6, SLC9A9, SLU7, SMARCC1, SMIM20, SMOC1, SORL1, SORT1, SPACA3, SPAG17, SPATS1, SPRY1, SQSTM1, SRD5A3, SRPRA, ST14, ST6GAL2, STAB2, STAC, STAC3, STRAP, SUGP2, SURF1, SUV39H1, SYNE3, TANC2, TBL3, TBXT, TCAIM, TCHP, TDRD1, TDRD6, TECPR2, TEFM, TELO2, TFCP2L1, TFR2, TGFB1, TGM2, THBS2, THEM5, TLR6, TMBIM1, TMCO2, TMEM131, TMEM184B, TMEM255B, TMEM38B, TMEM45B, TNFSF13B, TOB2, TOM1, TOP2B, TOPBP1, TPCN2, TPX2, TRAPPC9, TRIM29, TRPC5, TSC1, TSHZ2, TSLIG1, TTBK1, TTC21B, TTC27, TTC38, TUBGCP6, UBAC1, UBASH3A, UBE3A, UBXN2B, UGGT1, ULK2, UNC45B, UPK3B, USP30, USP44, USP50, UTP25, VEGFC, VIPR1, VRK3, VSIG1, VWA5B2, WDFY4, WDR3, WDR35, WWC1, XKR7, ZBTB18, ZFAND4, ZFC3H1, ZNF202, ZNF397, ZNF512B, ZNF541, ZNF593, ZNF606, ZNF608, ZNF622, ZNF791, ZPBP
Column: mmc8.xlsx-Table_S7-Unnamed_31

Genes (76): ACAD10, ADAMTS1, ADAMTSL1, ADPRHL1, ANKRD27, ATG2A, ATXN1, CAPN5, CBY2, CEP290, CHAT, CHCHD3, CHD5, CLPP, COL1A2, COL4A2, CXXC5, E2F6, EPRS1, EXTL3, FBH1, FGD3, FLVCR2, FMNL1, FUS, GNL3L, GOLGA4, HDLBP, HTR1F, KANSL1, KIF20B, LAMA1, MAD2L1BP, MAPK4, MBNL3, MEGF10, MMS19, MMUT, MTCL2, MYO10, MYOM1, NAP1L4, NAPEPLD, NFKB1, NMNAT1, NTF3, NUCB2, NUDCD1, NUP210, OIT3, PHF10, PHF20L1, PKHD1, PLEKHG6, POLA2, PRPF6, PRSS54, SEMA3G, SENP6, SLC20A1, SYBU, SYNE3, TARBP1, TGFBRAP1, TLR7, TRANK1, TRUB2, TTBK2, TTC23, UQCRC2, UROC1, VCPIP1, VWA5B2, VWF, ZHX2, ZNF236
Column: mmc8.xlsx-Table_S7-Unnamed_33; mmc8.xlsx-Table_S7-Unnamed_34

Paper: PMC8980745 (part 34 of 35)
